Paper: PMC8984117
Gene lists read by software from the paper's tables and supplementary files (Rummagene). Names were converted to human gene symbols, whatever the organism studied; row order is not kept.

Column: Table_5.docx-0-Candidate_mRNAs
Caption: Click here for additional data file
Genes (23): BPNT2, ZBTB7A, NEO1, GFRA1, SLC16A7, BCAT1, NR5A2, GATAD2B, VPS35, GPRASP3, TTC9, ITCH, MMP16, F11R, LPP, BOD1L1, PLXNA1, GPBP1L1, YBX1, ERC1, RP2, TRAPPC14, ARHGAP26
